Paper: PMC10565876 (part 20 of 21)
Gene lists read by software from the paper's tables and supplementary files (Rummagene). Names were converted to human gene symbols, whatever the organism studied; row order is not kept.

Column: mmc5.xlsx-WSB2-PreyGene
Caption: Supplemental Table S5
Genes (738): AAK1, AARS1, ABCD3, ABCF1, ABHD14B, ACACA, ACACB, ACOT1, ACOT7, ACTN1, ADD3, AFG3L2, AGAP1, AHNAK, AHNAK2, AHSA1, AIP, AKAP1, ALDH18A1, ALDH3A2, ALDOA, ALMS1, ANAPC4, ANKRD17, ANXA1, ANXA2, ANXA5, AP3B1, ARCN1, ARF3, ARF4, ARFGAP1, ARFGAP2, ARFGAP3, ARGLU1, ARHGAP1, ARHGAP29, ARHGAP5, ARHGDIA, ARHGEF17, ARID1A, ARID1B, ARL1, ARL6IP5, ARPC4, ARPIN, ASCC3, ASNS, ATP5F1A, ATP5F1B, ATP5F1C, ATP6V1A, ATR, ATXN2L, ATXN3, BAG3, BCAS3, BCL2L2, BIN3, BIRC6, BOLA2, BRAP, BRIP1, BUB3, CACYBP, CAD, CALD1, CALM3, CAP1, CAPNS1, CAPZA1, CAPZA2, CAPZB, CASP4, CAV1, CBL, CCDC25, CCDC42, CCDC43, CCT2, CCT4, CCT5, CCT6A, CCT8, CD2AP, CD44, CDC23, CDC37, CDC5L, CDV3, CENPF, CFL1, CHD9, CHORDC1, CIAPIN1, CIP2A, CKAP5, CLIC1, CLINT1, CLTC, CLUH, CNDP2, CNN2, CNN3, COL11A1, COMMD8, COPA, COPB1, COPB2, COPG2, COPS5, COPZ2, CORO1B, CORO1C, CPNE3, CPSF3, CRK, CRKL, CROCC, CRYBG3, CSDE1, CSNK1A1, CSTB, CSTF2, CTNND1, CTPS1, CTSB, CTTN, CTTNBP2, CUL5, CYB5B, DAD1, DARS1, DBNL, DCD, DCP1A, DCP1B, DDOST, DDX21, DDX39A, DDX3X, DDX5, DEK, DERL1, DHRS2, DHX15, DHX29, DHX9, DLD, DLG1, DNAH7, DNAJB1, DNAJC13, DNAJC7, DNM1L, DNMBP, DPYSL2, DPYSL3, DPYSL4, DSG1, DSG2, DSP, DTX3L, DVL2, DVL3, DYNC1H1, ECD, EEF1A1, EEF1A2, EEF1D, EEF1G, EEF2, EFHD2, EIF2A, EIF2S1, EIF2S2, EIF3F, EIF3M, EIF4A1, EIF4B, EIF4ENIF1, EIF4G2, EIF4H, EIF5, EIF5A, EIF5B, ELOB, ELP4, EMD, ENO1, EPB41, EPHA2, EPPK1, EPRS1, EPS15, EPS8L2, ERBIN, ERC1, ERCC6L, ESYT1, ETF1, EXOC3, EZR, F8, FABP5, FAM135A, FAM171B, FAM81B, FAM91A1, FANCA, FARSB, FASN, FBL, FCHO2, FEN1, FERMT2, FHL2, FHOD1, FKBP3, FKBP4, FLNA, FLNB, FLNC, FN3KRP, FNDC3A, FSCN1, FUBP1, FUBP3, FUS, G3BP1, G6PD, GANAB, GAPDH, GART, GCN1, GEMIN5, GGA3, GIGYF2, GLMN, GLOD4, GMPS, GNB2, GSDME, GSTO1, GTF3C5, H1-0, H1-1, H1-10, H4C1, HACD3, HAUS6, HBS1L, HCFC1, HDAC2, HDLBP, HEATR5B, HGS, HK1, HLCS, HNRNPA0, HNRNPA1, HNRNPA2B1, HNRNPA3, HNRNPC, HNRNPD, HNRNPF, HNRNPH3, HNRNPK, HNRNPL, HNRNPM, HNRNPR, HNRNPU, HOOK1, HS1BP3, HSD17B10, HSP90AA1, HSP90AB1, HSP90B1, HSPA1A, HSPA4, HSPA5, HSPA8, HSPA9, HSPB1, HSPD1, HSPH1, HUWE1, HYOU1, IFI27, IFIT5, IFT172, IFT74, IGBP1, IGF2BP2, IL18, IMPDH2, INF2, INTS4, IPO7, ISG15, ITGB1, IWS1, JPT1, JUP, KATNAL2, KEAP1, KIAA1586, KIF13B, KIF5B, KLC1, KPRP, KRT18, KTN1, LARP1, LASP1, LBR, LCP1, LDHA, LDHB, LGALS1, LIMA1, LMNA, LPP, LRRC59, LSG1, LSM14B, LUC7L2, LUZP1, LYPLA2, LZIC, MAGEA4, MAGEB2, MAGED2, MAP4, MAP4K4, MAPT, MASTL, MAVS, MBOAT7, MCCC1, MCCC2, MCM4, MCM6, MCM7, MICAL3, MRE11, MRTFB, MSN, MTHFD1, MTR, MYH9, MYO1C, MYO1E, MYO6, N4BP1, N4BP2, NACA, NANP, NAP1L1, NAP1L4, NASP, NBAS, NCAPH, NCK1, NEDD8, NEK9, NES, NFKBIE, NFRKB, NMT1, NONO, NOSIP, NPEPPS, NPM1, NSF, NSFL1C, NT5C2, NUCLEOLIN, NUDC, NUDCD2, NUDCD3, NUDT5, NUMB, NUMBL, NUP214, NUP88, OCIAD1, OSBPL8, OSBPL9, PA2G4, PABPC1, PAGE2, PAICS, PAIP1, PALLD, PALM2AKAP2, PAPSS1, PC, PCBP1, PCBP2, PCCA, PCCB, PCID2, PCMT1, PCNA, PCNP, PDAP1, PDCD6IP, PDE1C, PDIA3, PDIA6, PDLIM4, PDLIM5, PDLIM7, PEA15, PFDN2, PFDN4, PFDN5, PFDN6, PFKL, PGAM1, PGRMC1, PGRMC2, PHACTR4, PHB1, PHB2, PHGDH, PIH1D1, PIK3R3, PKM, PLCE1, PLEC, PLEKHA1, PLEKHA5, PLIN3, PLS3, PNN, POLA1, POU2F3, PPFIBP1, PPIA, PPIB, PPID, PPM1B, PPME1, PPP1CB, PPP1R13L, PPP2R2A, PPP5C, PRDX1, PRDX2, PRDX3, PRDX4, PRDX5, PRDX6, PREB, PREX1, PRKAB1, PRKAR2A, PRKDC, PRPF31, PRRC2C, PRUNE2, PSMD1, PSMD2, PSMD3, PSMD4, PSMD8, PTBP1, PTK2, PTPN1, PTPN11, PTPN12, PTPN2, PTPN23, PYGL, QPRT, RAB11FIP5, RAB1B, RAB5A, RACK1, RAI14, RAN, RANBP1, RANBP2, RANBP3, RANGAP1, RARS1, RBMS2, RBMX, RCC2, RECQL, RECQL4, RELA, RFX5, RHOT2, RPAP3, RPL10, RPL10A, RPL11, RPL12, RPL13, RPL13A, RPL14, RPL15, RPL17, RPL18, RPL18A, RPL19, RPL21, RPL22, RPL23, RPL23A, RPL24, RPL26, RPL27, RPL27A, RPL28, RPL3, RPL30, RPL32, RPL34, RPL4, RPL5, RPL6, RPL7, RPL7A, RPL8, RPL9, RPLP0, RPLP2, RPN1, RPN2, RPRD2, RPS11, RPS12, RPS13, RPS14, RPS15A, RPS16, RPS2, RPS20, RPS23, RPS24, RPS25, RPS26, RPS27L, RPS3, RPS3A, RPS4X, RPS6, RPS6KA1, RPS7, RPS8, RPS9, RRBP1, RTCB, RTL9, RTN4, RUVBL1, S100Z, SAFB, SAP30BP, SCAF4, SCRIB, SEC16A, SEC24B, SEH1L, SERBP1, SERPINH1, SF1, SFPQ, SH3PXD2B, SHC1, SIPA1L1, SKIC2, SLC12A4, SLC1A5, SLC25A13, SLC25A3, SLC25A5, SLC2A3, SLC3A2, SLC7A5, SLK, SMAP1, SMCR8, SMG9, SMPD4, SMTNL2, SNAP23, SNAP29, SND1, SNRPD1, SNRPD2, SNRPD3, SNRPN, SNX1, SNX2, SNX5, SNX6, SON, SPECC1L, SRP54, SRP68, SRPRA, SRSF11, SSH3, SSR4, ST13, STAM2, STAT1, STAT3, STAU1, STAU2, STBD1, STEAP3, STIP1, STK38, STMN1, STRAP, STRN3, STT3B, STX5, SUB1, SUGT1, SURF4, SWAP70, SYNE2, SYNJ1, SYNJ2, SYNPO, TACC1, TAF7, TAGLN, TAGLN2, TANGO6, TARDBP, TASOR2, TBC1D15, TBC1D5, TBC1D8, TBCE, TCHP, TCOF1, TCP1, TDP2, TFCP2, TFRC, THOC2, TIPRL, TJP1, TLN1, TLN2, TMEM269, TMEM33, TMPO, TMSB4X, TNPO1, TOMM34, TOR1AIP1, TOX4, TPD52, TPD52L2, TPI1, TPM3, TPR, TRIM25, TRIP12, TRIP6, TSPAN18, TTC1, TTC4, TTC9C, TTF2, TUBA1B, TUBA1C, TUBA3E, TUBB, TUBB3, TUBB6, TUFM, TWF1, TWF2, TXN, TXNL1, TYMS, UBAP2, UBAP2L, UBC, UBE2D3, UBR2, UBXN4, UNC45A, URI1, USP14, USP15, USP24, USP5, VAPA, VAPB, VARS1, VBP1, VCP, VCPIP1, VDAC1, VDAC2, VDAC3, VIM, VMA12, VPS13C, VPS26A, VRK2, WARS1, WDR33, WIPI1, WIPI2, WSB2, WWOX, XIAP, XRN1, YARS1, YKT6, YTHDF1, YTHDF2, YWHAB, YWHAE, YWHAQ, YWHAZ, ZBTB21, ZBTB33, ZC3H13, ZC3HAV1, ZFYVE16, ZGRF1, ZMYM4, ZNF185, ZYX

Column: mmc9.xlsx-Quantitative_Data-Gene_names
Caption: Supplemental Table S9
Genes (2363): A2M, AAAS, AACS, AAGAB, AAMP, AARS1, AASDHPPT, AATF, ABCB7, ABCD3, ABCE1, ABCF1, ABCF2, ABCF3, ABHD10, ABHD11, ABHD14B, ABI1, ABLIM1, ACAA2, ACADM, ACADS, ACADVL, ACAT1, ACAT2, ACIN1, ACLY, ACO1, ACO2, ACOT7, ACOT9, ACP1, ACSL1, ACSL3, ACSL4, ACTL6A, ACTN1, ACTN4, ACTR10, ACTR1A, ACTR1B, ACTR2, ACTR3, ACYP1, ADAR, ADD1, ADD3, ADH5, ADK, ADNP, ADPRS, ADRM1, ADSL, ADSS2, AFG3L2, AGK, AGL, AGO2, AGPS, AHCY, AHCYL1, AHNAK, AHNAK2, AHSA1, AIFM1, AIFM2, AIMP1, AIMP2, AIP, AK1, AK2, AK4, AKAP12, AKAP8, AKR1A1, AKR1B1, AKR1D1, AKR7A2, ALCAM, ALDH16A1, ALDH18A1, ALDH1B1, ALDH2, ALDH4A1, ALDH6A1, ALDH7A1, ALDH9A1, ALDOA, ALDOC, ALYREF, AMPD2, ANKRD28, ANKZF1, ANLN, ANP32A, ANP32B, ANP32E, ANXA1, ANXA11, ANXA3, ANXA4, ANXA5, ANXA6, ANXA7, AOC3, AP1B1, AP1G1, AP1M1, AP2A1, AP2B1, AP2M1, AP3B1, AP3M1, AP3S1, APEH, APEX1, API5, APMAP, APOA1, APOBEC3B, APOBEC3C, APOC3, APRT, AQR, ARCN1, ARF1, ARF4, ARF5, ARF6, ARFGAP1, ARFGAP2, ARHGAP1, ARHGAP29, ARHGDIA, ARHGEF18, ARHGEF2, ARL1, ARL2BP, ARL3, ARL6IP5, ARMCX3, ARPC1B, ARPC2, ARPC3, ARPC5, ARPC5L, ASAH1, ASL, ASNS, ASPH, ASPSCR1, ASS1, ATAD1, ATAD2, ATAD3A, ATG3, ATIC, ATL2, ATL3, ATOX1, ATP1A1, ATP1B1, ATP1B3, ATP2A2, ATP5F1A, ATP5F1B, ATP5F1C, ATP5F1D, ATP5ME, ATP5MF-PTCD1, ATP5MG, ATP5MK, ATP5PB, ATP5PD, ATP5PF, ATP5PO, ATP6V0A1, ATP6V0D1, ATP6V1A, ATP6V1B2, ATP6V1C1, ATP6V1E1, ATP6V1H, ATXN10, ATXN2L, B2M, BABAM2, BAG2, BAG3, BAIAP2, BAIAP2L1, BANF1, BAX, BCAP31, BCAS2, BCAT1, BCAT2, BCCIP, BCLAF1, BDH2, BID, BLM, BLMH, BLVRA, BLVRB, BMS1, BOP1, BPNT1, BRAT1, BRCC3, BRIX1, BRK1, BSG, BTF3, BTF3L4, BUB3, BUD31, BYSL, BZW1, C11orf68, C11orf98, C12orf57, C1QBP, C1orf35, C3, C8orf82, CA2, CACYBP, CAD, CALB2, CALD1, CALR, CALU, CAND1, CANX, CAP1, CAPG, CAPN1, CAPN2, CAPNS1, CAPRIN1, CAPZA1, CAPZA2, CAPZB, CARHSP1, CARM1, CARS1, CASP4, CASP7, CASP8, CAT, CAV1, CAVIN1, CBFB, CBR1, CBS, CBX1, CBX3, CBX5, CCAR1, CCAR2, CCDC124, CCDC47, CCDC51, CCDC6, CCDC86, CCN1, CCNB1, CCND2, CCS, CCT2, CCT3, CCT4, CCT5, CCT6A, CCT7, CCT8, CD109, CD2AP, CD2BP2, CD40, CD44, CD59, CD9, CDC37, CDC42, CDC42EP4, CDC5L, CDC73, CDK2, CDK4, CDK9, CDKN1A, CDO1, CDV3, CEBPZ, CELF1, CENPM, CERS2, CETN2, CFAP20, CFL1, CFL2, CHD3, CHD4, CHERP, CHLSN, CHMP1A, CHMP2B, CHMP3, CHMP4B, CHMP5, CHMP7, CHORDC1, CHP1, CHRAC1, CHTF18, CHTOP, CIAO1, CIAO2B, CIAPIN1, CIRBP, CISD1, CISD2, CKAP4, CKAP5, CKB, CKS1B, CKS2, CLASP2, CLIC1, CLIC4, CLN6, CLPTM1, CLPTM1L, CLPX, CLTA, CLTB, CLTC, CLU, CLUH, CMAS, CMBL, CMSS1, CNDP2, CNN2, CNN3, CNOT1, CNOT12, CNP, COA7, COASY, COIL, COL6A1, COL6A2, COL7A1, COLGALT1, COMMD2, COMMD4, COMMD8, COMMD9, COMT, COPA, COPB1, COPB2, COPG1, COPG2, COPS2, COPS3, COPS4, COPS5, COPS6, COPS7A, COPS8, COPZ1, COQ8B, CORO1B, CORO1C, COTL1, COX4I1, COX5A, COX5B, COX6B1, COX6C, COX7C, COXFA4, CPA4, CPNE1, CPNE2, CPNE3, CPOX, CPSF1, CPSF2, CPSF3, CPSF6, CPSF7, CRIP2, CRK, CRKL, CRNKL1, CRTAP, CRYZ, CRYZL1, CS, CSDE1, CSE1L, CSNK1A1, CSNK2A2, CSPG4, CSTB, CSTF1, CSTF2, CSTF3, CTBP1, CTBP2, CTNNA1, CTNNA2, CTNNB1, CTNNBL1, CTNND1, CTPS1, CTSA, CTSB, CTSC, CTSD, CTSL, CTSZ, CTTN, CUL2, CUL4A, CUL4B, CUTA, CWC27, CYB5A, CYB5B, CYB5R3, CYC1, CYCS, CYFIP1, CYP51A1, CYRIB, CZIB, DAB2, DAD1, DAGLB, DAP3, DARS1, DARS2, DAZAP1, DBI, DBN1, DBNL, DCAF13, DCAF7, DCK, DCP1B, DCPH1, DCPS, DCTD, DCTN1, DCTN2, DCTN3, DCTN4, DCTPP1, DCUN1D1, DCUN1D5, DCXR, DDB1, DDB2, DDOST, DDRGK1, DDX1, DDX17, DDX18, DDX20, DDX21, DDX23, DDX24, DDX27, DDX39A, DDX39B, DDX42, DDX46, DDX47, DDX5, DDX54, DDX56, DDX6, DECR1, DEK, DENR, DERA, DERL1, DESI1, DFFA, DHCR7, DHPS, DHRS11, DHRS2, DHRS4, DHRS7, DHX15, DHX30, DHX38, DHX9, DIABLO, DIAPH1, DIMT1, DIS3, DKC1, DLAT, DLD, DLG1, DLGAP5, DLST, DNAAF5, DNAJA1, DNAJA2, DNAJA3, DNAJB1, DNAJB4, DNAJC10, DNAJC11, DNAJC13, DNAJC2, DNAJC7, DNAJC8, DNAJC9, DNASE2, DNM1, DNM1L, DNM2, DNMT1, DNPEP, DNPH1, DNTTIP2, DOCK7, DPF2, DPH2, DPH5, DPM1, DPP3, DPP9, DPY19L1, DPY30, DPYSL2, DPYSL3, DR1, DRAP1, DRG1, DSTN, DTYMK, DUS2, DUSP3, DUT, DYNC1H1, DYNC1I2, DYNC1LI1, DYNLL1, DYNLL2, DYNLRB1, EBNA1BP2, ECH1, ECHDC1, ECHS1, EDC3, EDC4, EDF1, EEA1, EEF1A2, EEF1B2, EEF1G, EEF2, EFHD2, EFTUD2, EHD1, EHD4, EIF1, EIF2A, EIF2AK2, EIF2B1, EIF2B2, EIF2B3, EIF2B4, EIF2B5, EIF2S1, EIF2S2, EIF3A, EIF3B, EIF3D, EIF3E, EIF3F, EIF3G, EIF3H, EIF3I, EIF3J, EIF3K, EIF3L, EIF3M, EIF4A1, EIF4A2, EIF4A3, EIF4B, EIF4E, EIF4G2, EIF4H, EIF5, EIF5B, EIF6, ELAC2, ELAVL1, ELOB, ELOC, ELP2, ELP3, EMC1, EMD, EMG1, EML4, ENAH, ENO1, ENO2, ENO3, ENOPH1, ENY2, EPB41L2, EPB41L3, EPDR1, EPHA2, EPHX1, EPRS1, ERAL1, ERC1, ERCC6L, ERCC8, ERG28, ERGIC1, ERGIC2, ERGIC3, ERH, ERI3, ERLIN1, ERLIN2, ERO1A, ERP29, ERP44, ESD, ESYT1, ETF1, ETFA, ETFB, ETHE1, ETNK1, EWSR1, EXOC7, EXOSC1, EXOSC10, EXOSC2, EXOSC3, EXOSC4, EXOSC5, EXOSC6, EXOSC7, EXOSC9, EZHIP, EZR, FABP5, FAF1, FAF2, FAH, FAHD1, FAM114A1, FAM162A, FAM3C, FAM50A, FANCD2, FARSA, FARSB, FAS, FASN, FASTKD2, FASTKD4, FAU, FBL, FDPS, FDXR, FEN1, FERMT2, FH, FHL1, FHL2, FHOD1, FKBP10, FKBP2, FKBP3, FKBP4, FKBP8, FLII, FLNA, FLNB, FLNC, FLOT1, FLOT2, FMNL1, FN1, FNTA, FOXK1, FRG1, FSCN1, FTH1, FTO, FTSJ3, FUBP1, FUBP3, FUS, FXR1, G3BP1, G3BP2, G6PD, GAA, GABARAPL2, GALE, GALK1, GALNT2, GANAB, GAPDH, GAR1, GART, GATAD2A, GATAD2B, GATD3, GBA1, GBE1, GBF1, GCLC, GCLM, GCN1, GCSH, GDI1, GDI2, GEMIN4, GEMIN5, GET3, GFM1, GFPT1, GFUS, GGCT, GGH, GHITM, GINS2, GINS3, GINS4, GIPC1, GLA, GLB1, GLG1, GLIPR2, GLMN, GLO1, GLOD4, GLRX, GLRX3, GLS, GLUD1, GM2A, GMFB, GMPPA, GMPPB, GMPS, GNA13, GNAI2, GNAI3, GNAS, GNB1, GNB2, GNE, GNG12, GNL1, GNL2, GNL3, GNPDA1, GNPNAT1, GNS, GOLPH3, GOLT1B, GORASP2, GOSR2, GOT1, GOT2, GPAA1, GPC1, GPD2, GPHN, GPI, GPKOW, GPN1, GPNMB, GPS1, GPX1, GPX4, GPX8, GRB2, GRHPR, GRN, GRPEL1, GRSF1, GRWD1, GSDMD, GSDME, GSPT1, GSPT2, GSR, GSS, GSTK1, GSTO1, GSTP1, GSTZ1, GTF2F1, GTF2I, GTPBP4, GUK1, GYG1, GYS1, H1-0, H1-1, H1-10, H1-2, H2AC21, H4C1, HACD3, HACL2, HADH, HADHA, HADHB, HARS1, HAT1, HCFC1, HDAC1, HDAC2, HDDC2, HDGF, HDGFL2, HDHD5, HDLBP, HEATR1, HEATR6, HEBP1, HEBP2, HEXA, HEXIM1, HGH1, HGS, HIBADH, HIBCH, HIKESHI, HINT1, HINT2, HIP1R, HK1, HK2, HLA-A, HLA-B, HM13, HMBS, HMGA1, HMGA2, HMGB1, HMGB2, HMGB3, HMGCL, HMGCS1, HMOX1, HMOX2, HNRNPA0, HNRNPA2B1, HNRNPA3, HNRNPAB, HNRNPC, HNRNPD, HNRNPDL, HNRNPF, HNRNPH1, HNRNPH2, HNRNPH3, HNRNPK, HNRNPL, HNRNPM, HNRNPR, HNRNPU, HNRNPUL1, HOOK3, HP1BP3, HPR, HPRT1, HPX, HS1BP3, HSBP1, HSD17B10, HSD17B11, HSD17B4, HSDL1, HSDL2, HSP90AA1, HSP90AB1, HSP90B1, HSPA4, HSPA5, HSPA9, HSPB1, HSPBP1, HSPD1, HSPE1, HSPH1, HTATIP2, HTRA2, HUWE1, HYOU1, IARS1, IARS2, IDE, IDH1, IDH2, IDH3A, IDH3B, IFI30, IFI35, IFIT5, IFT27, IGF2BP2, IGF2R, IK, IL18, ILF2, ILF3, ILK, IMMT, IMP3, IMPA1, IMPDH1, IMPDH2, INF2, INTS13, INTS14, IPO11, IPO4, IPO5, IPO7, IPO8, IPO9, IQGAP1, IRF2BPL, ISG15, ISOC1, IST1, ITGA2, ITGA3, ITGA5, ITGA6, ITGAV, ITGB1, ITGB5, ITPA, IVD, JMJD6, JPT1, JUN, KARS1, KDM1A, KDM2A, KGD4, KHDRBS1, KHSRP, KIF11, KIF23, KIF2A, KIF2C, KIF4A, KIF5B, KLC1, KLC2, KPNA2, KPNA3, KPNA4, KPNA6, KPNB1, KRI1, KRT18, KTN1, L2HGDH, LACTB, LACTB2, LAMB3, LAMP1, LAMP2, LAMTOR1, LAMTOR2, LAMTOR4, LAMTOR5, LANCL1, LAP3, LARP1, LARP4, LARS1, LAS1L, LASP1, LBR, LCP1, LDHA, LDHB, LDLR, LETM1, LGALS1, LGALS3, LGALS3BP, LIG1, LIMA1, LIN7C, LMAN1, LMAN2, LMNA, LMNB1, LMNB2, LONP1, LPCAT1, LPIN1, LPP, LRPAP1, LRPPRC, LRRC20, LRRC40, LRRC47, LRRC59, LRWD1, LSM1, LSM14B, LSM2, LSM3, LSM6, LSM8, LSS, LTA4H, LTN1, LUC7L, LUC7L3, LYPLA1, LYPLA2, LZIC, M6PR, MACROH2A1, MAD2L1, MAFG, MAGEA4, MAGEB2, MAGED2, MAGT1, MAK16, MAN2B1, MANF, MAP1B, MAP1S, MAP2K1, MAP2K2, MAP2K3, MAP4, MAPK1, MAPRE1, MAPRE3, MAT2A, MAT2B, MATR3, MBOAT7, MCAM, MCCC2, MCM2, MCM3, MCM4, MCM5, MCM6, MCM7, MCMBP, MCTS1, MDH1, MDH2, ME2, MED1, MED17, MELTF, MEMO1, METAP1, METAP2, METTL13, MFN1, MFN2, MGST3, MIF, MIPEP, MISP, MIX23, MKI67, MLH1, MLLT11, MMGT1, MMS19, MMUT, MOCOS, MOCS2, MOGS, MORF4L2, MOV10, MPDU1, MPHOSPH10, MPST, MPV17, MRC2, MRE11, MRM1, MRPL1, MRPL11, MRPL13, MRPL14, MRPL15, MRPL17, MRPL18, MRPL19, MRPL21, MRPL23, MRPL24, MRPL3, MRPL37, MRPL38, MRPL39, MRPL4, MRPL41, MRPL43, MRPL44, MRPL45, MRPL46, MRPL47, MRPL49, MRPL50, MRPL53, MRPL58, MRPL9, MRPS16, MRPS18B, MRPS18C, MRPS2, MRPS22, MRPS23, MRPS25, MRPS26, MRPS27, MRPS28, MRPS34, MRPS5, MRPS6, MRPS7, MRPS9, MRRF, MRTO4, MSH2, MSH6, MSN, MT-CO2, MTA2, MTAP, MTCH2, MTFP1, MTHFD1, MTHFD1L, MTHFD2, MTOR, MTPN, MTR, MTREX, MUC16, MVK, MVP, MYADM, MYBBP1A, MYDGF, MYG1, MYH10, MYH9, MYO18A, MYO1B, MYO1C, MYO6, MYOF, NAA15, NAA25, NAA50, NACA, NACC1, NAE1, NAGA, NAGK, NAMPT, NANS, NAP1L1, NAP1L4, NAPA, NARS1, NARS2, NASP, NAT10, NAXE, NCAPD2, NCAPG, NCAPH, NCBP1, NCKAP1, NCLN, NCOA5, NCSTN, NDC80, NDRG1, NDRG3, NDUFA10, NDUFA13, NDUFA5, NDUFA8, NDUFA9, NDUFAB1, NDUFAF4, NDUFS1, NDUFS2, NDUFS3, NDUFS6, NDUFV1, NDUFV2, NECAP1, NECTIN2, NEDD4L, NEDD8, NEK7, NELFB, NENF, NES, NFKB2, NFS1, NFU1, NHERF1, NHP2, NIBAN2, NIF3L1, NIFK, NIP7, NIPSNAP1, NIPSNAP2, NIPSNAP3A, NIT1, NIT2, NLE1, NLN, NME1, NME7, NMT1, NNMT, NNT, NOA1, NOB1, NOC2L, NOC4L, NOL10, NOL11, NOL6, NOL9, NOLC1, NONO, NOP10, NOP16, NOP2, NOP56, NOP58, NOSIP, NPC2, NPEPPS, NPLOC4, NPM1, NPM3, NQO1, NRAS, NRBP1, NRDC, NSDHL, NSF, NSFL1C, NSUN2, NSUN5, NT5C, NT5DC1, NTMT1, NTPCR, NUBP2, NUCKS1, NUCLEOLIN, NUDC, NUDCD1, NUDCD2, NUDT1, NUDT2, NUDT21, NUDT5, NUMA1, NUMB, NUP107, NUP133, NUP155, NUP160, NUP188, NUP205, NUP214, NUP35, NUP37, NUP43, NUP50, NUP54, NUP62, NUP85, NUP93, NUP98, NUTF2, NXF1, OAT, OCIAD1, OCIAD2, OGA, OGDH, OGFOD1, OGFR, OGT, OLA1, OPA1, OSBP, OSBPL8, OSBPL9, OSGIN1, OSTF1, OTUB1, OTULIN, OXCT1, OXSR1, P3H1, P3H3, P4HA2, P4HB, PA2G4, PAAF1, PABPC1, PABPN1, PACSIN2, PACSIN3, PAFAH1B1, PAFAH1B2, PAFAH1B3, PAICS, PAIP1, PAK1, PAK2, PALLD, PALM2AKAP2, PANX1, PAPSS1, PAPSS2, PARK7, PARP1, PARVA, PATL1, PBDC1, PBK, PCBD1, PCBP1, PCK2, PCLAF, PCMT1, PCNA, PCNP, PCNT, PCYOX1, PDAP1, PDCD10, PDCD11, PDCD5, PDCD6, PDCD6IP, PDCL3, PDE12, PDHA1, PDHB, PDIA3, PDIA4, PDIA6, PDLIM4, PDLIM5, PDLIM7, PDPR, PDS5A, PDXK, PEA15, PEBP1, PEF1, PELO, PELP1, PEPD, PES1, PEX16, PFAS, PFDN1, PFDN2, PFDN5, PFDN6, PFKL, PFKM, PFKP, PFN1, PFN2, PGAM1, PGAM5, PGD, PGK1, PGLS, PGM1, PGM2, PGM3, PGP, PGRMC1, PGRMC2, PHAX, PHB1, PHB2, PHF5A, PHGDH, PHPT1, PI4K2A, PICALM, PIGK, PIGS, PIGT, PIH1D1, PIN1, PIP4K2C, PIR, PITHD1, PITPNA, PITPNB, PITRM1, PKM, PKP2, PLA2G15, PLAA, PLBD2, PLCB3, PLCD3, PLEC, PLEKHG3, PLIN2, PLIN3, PLOD1, PLOD3, PLPBP, PLRG1, PLS3, PLXNB2, PMM2, PMPCA, PMPCB, PMS2, PMVK, PNN, PNP, PNPO, PNPT1, PODXL, POFUT1, POGLUT3, POLD1, POLD2, POLDIP2, POLDIP3, POLR1C, POLR1G, POLR2A, POLR2B, POLR2C, POLR2E, POLR2G, POLR2H, POLR2I, PON2, POR, PPA1, PPAT, PPCS, PPFIBP1, PPHLN1, PPIA, PPIB, PPID, PPIF, PPIH, PPIL1, PPM1A, PPM1F, PPM1G, PPME1, PPOX, PPP1CA, PPP1CB, PPP1CC, PPP1R12A, PPP1R13L, PPP1R14B, PPP1R7, PPP1R8, PPP2R1A, PPP2R1B, PPP2R2A, PPP2R5C, PPP2R5E, PPP3CA, PPP4C, PPP4R1, PPP5C, PPP6C, PPT1, PQBP1, PRCP, PRDX1, PRDX2, PRDX3, PRDX4, PRDX5, PRDX6, PREB, PREP, PRG4, PRIM1, PRIM2, PRKAA1, PRKAR1A, PRKAR2A, PRKCA, PRKCSH, PRKDC, PRKRA, PRMT1, PRMT3, PRMT5, PROCR, PRPF19, PRPF3, PRPF31, PRPF4, PRPF40A, PRPF6, PRPF8, PRPS1, PRPS2, PRPSAP1, PRPSAP2, PRRC1, PRRC2A, PRRC2C, PSAP, PSAT1, PSIP1, PSMA1, PSMA2, PSMA3, PSMA4, PSMA5, PSMA6, PSMA7, PSMB1, PSMB2, PSMB3, PSMB4, PSMB5, PSMB6, PSMB7, PSMB9, PSMC1, PSMC2, PSMC3, PSMC4, PSMC5, PSMC6, PSMD1, PSMD10, PSMD11, PSMD12, PSMD13, PSMD14, PSMD2, PSMD3, PSMD4, PSMD5, PSMD6, PSMD7, PSMD8, PSME1, PSME2, PSME3, PSME4, PSMF1, PSMG1, PSMG3, PSMG4, PSPC1, PSPH, PTBP1, PTCD3, PTDSS1, PTGES2, PTGES3, PTGR1, PTGR2, PTGR3, PTMA, PTPMT1, PTPN1, PTPN11, PTPN2, PTPN23, PTRH2, PUF60, PUM1, PUM3, PURA, PURB, PUS7, PVR, PWP1, PWP2, PXN, PYCR1, PYCR2, PYCR3, PYGB, PYGL, QDPR, QKI, QNG1, QPRT, QTRT1, QTRT2, RAB10, RAB13, RAB14, RAB18, RAB1A, RAB21, RAB2A, RAB31, RAB34, RAB3GAP1, RAB5B, RAB5C, RAB7A, RAC2, RACGAP1, RACK1, RAD21, RAD23A, RAD23B, RAD50, RAE1, RALY, RAMAC, RAN, RANBP1, RANBP2, RANBP3, RANGAP1, RAP1B, RAP1GDS1, RAP2C, RARS1, RAVER1, RBBP4, RBBP5, RBBP7, RBBP9, RBM10, RBM12, RBM12B, RBM14, RBM15, RBM17, RBM19, RBM22, RBM25, RBM27, RBM28, RBM3, RBM39, RBM8A, RBP4, RCC1, RCC2, RCL1, RCN1, RDH11, RDH14, RDX, RECQL, REEP5, RELA, REPS1, REXO2, RFC1, RFC2, RFC3, RFC4, RFC5, RHEB, RHOA, RHOG, RHOT2, RIC8A, RIN1, RIOX1, RIOX2, RMDN1, RMDN3, RNASET2, RNF213, RNH1, RNMT, RNPEP, RNPS1, ROCK2, RPA1, RPA2, RPA3, RPAP3, RPIA, RPL10, RPL10A, RPL11, RPL12, RPL13, RPL14, RPL15, RPL18, RPL18A, RPL19, RPL21, RPL22, RPL23, RPL23A, RPL24, RPL27, RPL27A, RPL28, RPL29, RPL3, RPL30, RPL31, RPL32, RPL34, RPL35, RPL35A, RPL36, RPL37A, RPL38, RPL4, RPL5, RPL6, RPL7, RPL7A, RPL7L1, RPL8, RPL9, RPLP1, RPLP2, RPN1, RPN2, RPP25L, RPP30, RPRD1B, RPRD2, RPS10, RPS11, RPS12, RPS13, RPS14, RPS15, RPS15A, RPS16, RPS17, RPS18, RPS19, RPS2, RPS20, RPS21, RPS23, RPS24, RPS25, RPS28, RPS29, RPS3, RPS3A, RPS4X, RPS5, RPS6, RPS7, RPS8, RPS9, RPSA, RPUSD2, RRAS, RRBP1, RRM1, RRM2, RRM2B, RRP12, RRP15, RRP1B, RRP9, RRS1, RSL1D1, RSU1, RTCA, RTCB, RTN3, RTN4, RTRAF, RUVBL1, RUVBL2, S100A10, S100A11, S100A13, S100A16, S100A2, S100A4, SAAL1, SACM1L, SAE1, SAFB, SAFB2, SAMHD1, SAMM50, SAP18, SAR1A, SART1, SART3, SBDS, SCAF8, SCAMP3, SCAMP4, SCARB2, SCCPDH, SCFD1, SCO1, SCP2, SCPEP1, SCRN1, SCRN2, SCYL1, SDF2L1, SDHA, SDHB, SDSL, SEC11A, SEC13, SEC16A, SEC22B, SEC23A, SEC23B, SEC23IP, SEC24B, SEC24C, SEC31A, SEC61A1, SEC61B, SEC63, SEH1L, SEL1L, SEPHS1, SERBP1, SERPINB1, SERPINB6, SERPINH1, SF1, SF3A1, SF3A2, SF3A3, SF3B1, SF3B2, SF3B3, SF3B4, SF3B5, SF3B6, SFN, SFPQ, SFXN1, SFXN3, SGPL1, SGTA, SGTB, SH3BGRL, SH3BGRL3, SH3GL1, SH3GLB2, SH3KBP1, SHCBP1, SHMT1, SHMT2, SIGMAR1, SIPA1, SKIC8, SKP1, SLAIN2, SLC1A5, SLC25A1, SLC25A10, SLC25A13, SLC25A22, SLC25A24, SLC25A3, SLC25A5, SLC25A6, SLC2A1, SLC35A4, SLC39A14, SLC3A2, SLC4A1AP, SLC7A1, SLC7A11, SLIRP, SLK, SLTM, SMAP1, SMARCA5, SMARCC1, SMARCC2, SMARCD2, SMARCE1, SMC1A, SMC2, SMC3, SMC4, SMCHD1, SMG9, SMNDC1, SMS, SMTN, SMU1, SMYD5, SNAP23, SNAP29, SNAPIN, SND1, SNRNP200, SNRNP40, SNRNP70, SNRPA, SNRPA1, SNRPB2, SNRPC, SNRPD1, SNRPD2, SNRPD3, SNRPE, SNRPF, SNU13, SNW1, SNX1, SNX12, SNX17, SNX2, SNX3, SNX5, SNX6, SNX8, SOAT1, SOD1, SOD2, SON, SORD, SPAG9, SPATS2L, SPCS2, SPCS3, SPR, SPRYD4, SPTAN1, SPTBN1, SPTLC1, SPTLC2, SQSTM1, SREK1, SRI, SRM, SRP14, SRP19, SRP54, SRP68, SRP72, SRP9, SRPRA, SRPRB, SRRM1, SRRM2, SRRT, SRSF1, SRSF10, SRSF11, SRSF2, SRSF3, SRSF5, SRSF6, SRSF7, SRSF9, SRXN1, SSB, SSBP1, SSR1, SSR4, SSRP1, STAG2, STAM, STAMBP, STAT1, STAT3, STAU1, STIP1, STMN1, STOM, STOML2, STRAP, STRBP, STT3A, STT3B, STUB1, STX12, STX7, STXBP1, STXBP2, STXBP3, SUB1, SUCLA2, SUCLG1, SUCLG2, SUGT1, SUMF2, SUPT16H, SUPT4H1, SUPT5H, SUPT6H, SUPV3L1, SURF4, SURF6, SWAP70, SYMPK, SYNCRIP, SYTL3, TAB1, TACC3, TACO1, TAF15, TAGLN, TAGLN2, TALDO1, TAPBP, TARS1, TARS2, TATDN1, TBC1D4, TBCA, TBCB, TBCC, TBCD, TBCE, TBL1XR1, TBL2, TBL3, TCAF1, TCEA1, TCERG1, TCP1, TECR, TEP1, TERF2IP, TEX10, TFAM, TFG, TFIP11, TFRC, TGM2, THOC2, THOC5, THOC6, THOP1, THRAP3, THUMPD3, THY1, THYN1, TIA1, TIAL1, TIGAR, TIMCC, TIMM13, TIMM44, TIMM50, TIMM8A, TIMM9, TIMP1, TIPRL, TJP1, TJP2, TK1, TKT, TLN1, TM9SF2, TM9SF3, TM9SF4, TMED10, TMED4, TMED9, TMEM214, TMEM263, TMEM33, TMEM43, TMEM70, TMOD3, TMPO, TMSB10, TMSB4X, TMX1, TMX2, TMX4, TNPO1, TNPO3, TOLLIP, TOM1, TOMM22, TOMM34, TOMM40, TOMM5, TOMM70, TOP1, TOP2A, TOP2B, TOR1AIP1, TP53BP1, TP53I3, TPBG, TPD52, TPD52L2, TPI1, TPM3, TPM4, TPP1, TPP2, TPR, TPT1, TPX2, TRA2A, TRA2B, TRADD, TRAP1, TRAPPC3, TRIM25, TRIM28, TRIM47, TRIP10, TRIP13, TRIP6, TRMT1, TRMT10C, TRMT112, TRMT1L, TRMT5, TRMT6, TRMT61A, TRUB1, TSFM, TSG101, TSLIG3A, TSLIG3B, TSN, TSPO, TSPYL1, TSPYL5, TSR1, TST, TTC1, TTC4, TTI1, TTLL12, TTR, TUBA1C, TUBA3E, TUBB, TUBB2A, TUBB3, TUBB4A, TUBB4B, TUBB6, TUBB8, TUFM, TWF1, TWF2, TXLNA, TXN, TXNDC12, TXNDC17, TXNDC5, TXNDC9, TXNL1, TXNRD1, TYMS, U2AF1, U2AF2, U2SURP, UAP1, UBA1, UBA2, UBA3, UBA5, UBA6, UBAP2L, UBE2C, UBE2G2, UBE2I, UBE2K, UBE2L3, UBE2M, UBE2N, UBE2O, UBE2R2, UBE2S, UBE2T, UBE2V2, UBE2Z, UBE4A, UBLCP1, UBQLN1, UBR4, UBR5, UBTF, UBXN1, UCHL3, UCK2, UFC1, UFD1, UFL1, UFM1, UGDH, UGGT1, UGP2, UHRF1, UMPS, UNC13D, UNC45A, UPF1, UPF2, UPP1, UQCR10, UQCRB, UQCRC1, UQCRC2, UQCRQ, UROD, USO1, USP11, USP14, USP15, USP39, USP47, USP5, USP7, UTP14A, UTP15, UTP18, UTP25, UTP3, UTP4, VAC14, VAPA, VAPB, VARS1, VASP, VAT1, VBP1, VCL, VCP, VDAC1, VDAC2, VDAC3, VIM, VPS16, VPS25, VPS26A, VPS29, VPS35, VPS45, VPS4A, VTA1, VTI1B, WARS1, WASF2, WASHC5, WBP11, WBP2, WDHD1, WDR1, WDR12, WDR18, WDR26, WDR3, WDR36, WDR43, WDR55, WDR6, WDR74, WDR75, WDR77, WDR82, WNK1, XPNPEP1, XPO1, XPO5, XPO7, XPOT, XRCC1, XRCC5, XRCC6, XRN2, YAP1, YARS1, YARS2, YBX1, YBX3, YES1, YTHDF2, YWHAB, YWHAE, YWHAG, YWHAH, YWHAQ, YWHAZ, YY1, ZC3H14, ZC3H15, ZC3HAV1, ZFP36L1, ZFPL1, ZFR, ZMPSTE24, ZNF185, ZNF207, ZNF326, ZNF384, ZNF622, ZNF638, ZNRD2, ZRANB2, ZW10, ZYX

Column: mmc3.xlsx-Immunoprecipitation-Gene_names
Caption: Supplemental Table S3
Genes (704): AASS, AATF, ABCB10, ABCD3, ABCF2, ABHD14B, ACOT9, ACTG1, ACTL6A, ACTN1, ACTN4, ACTR2, ACTR3, ADAR, ADNP, AFG2A, AGK, AGL, AHCTF1, AHCY, AHNAK, AHNAK2, AIFM2, ALDH18A1, ALDH1B1, ALYREF, AP2A1, AP3S1, APOBEC3B, ARF4, ARF6, ARGLU1, ARID4B, ARL6IP4, ASNS, ATAD3A, ATP1A1, ATP2A2, ATP5F1A, ATP5F1B, ATP5F1C, ATP5MG, ATP5MK, ATP5PO, AURKB, BAG2, BANF1, BAZ1B, BAZ2B, BCAS2, BMS1, BOP1, BRIX1, BUB3, C11orf98, C1orf35, CACNA1E, CAD, CAPRIN1, CAPZA1, CAPZB, CAV1, CAVIN1, CBX3, CBX5, CCDC141, CCDC86, CCN1, CCT2, CCT3, CCT4, CCT5, CCT6A, CCT6B, CCT8, CDC5L, CDK12, CEBPZ, CFAP20, CFL1, CHAF1A, CHAF1B, CHD4, CHLSN, CHTOP, CKAP4, CLPX, CLTC, CLU, CMSS1, COIL, COPS2, COPS3, COPS4, COPS8, CORO1C, COX15, CTNND1, CTPS1, CUL4A, CYC1, DAP3, DARS1, DBN1, DCAF1, DCAF11, DCAF6, DCAF8, DCAF8L2, DDA1, DDB1, DDB2, DDX1, DDX17, DDX18, DDX21, DDX27, DDX41, DDX46, DDX47, DDX5, DDX51, DDX54, DDX55, DDX56, DDX6, DDX60L, DEK, DERL1, DHRS2, DHX15, DHX30, DHX37, DHX9, DIMT1, DKC1, DNAJA1, DNAJA2, DNAJA3, DNAJB11, DNAJB2, DNAJC10, DNAJC13, DNAJC9, DNTTIP2, DPM1, DYNLL2, EBNA1BP2, EDIL3, EEF1G, EEF2, EFTUD2, EHMT2, EIF2AK2, EIF4A1, EIF4A3, EIF6, ELAVL1, ELOB, ELOC, EMD, ENO1, EPB41L3, EPB41L5, EPHB6, ERAL1, ERCC8, ERH, ERLIN1, ERP44, EWSR1, EXD2, EXOSC10, EXOSC2, EXOSC4, EXOSC6, EXOSC7, EXOSC8, EXOSC9, FADS2, FAF2, FAR1, FARSA, FASN, FAU, FBL, FHL2, FLII, FLNA, FLNB, FLNC, FLOT1, FLOT2, FTSJ3, FUS, FXR1, FXR2, G3BP1, G6PD, GANAB, GAPDH, GAR1, GCDH, GFPT1, GMPPA, GNAI3, GNB2, GNG12, GNL2, GNL3, GPC1, GPX8, GRPEL1, GRWD1, GTF3C3, GTF3C5, GTPBP4, H1-0, H1-1, H1-10, H1-2, H4C1, HACD3, HACL2, HADHA, HADHB, HAX1, HCFC1, HDAC2, HNRNPA0, HNRNPA2B1, HNRNPA3, HNRNPC, HNRNPF, HNRNPH1, HNRNPH2, HNRNPH3, HNRNPK, HNRNPL, HNRNPR, HNRNPU, HNRNPUL1, HP1BP3, HSD17B10, HSD17B11, HSDL1, HSP90AB1, HSPA5, HSPA8, HSPA9, HSPB1, HSPD1, HSPG2, IARS1, ILF2, ILF3, IMPDH2, INCENP, IQGAP1, JUP, KAT7, KDELR2, KHDRBS1, KIAA0930, KIF23, KIFC1, KLHL22, KPNA2, KPNB1, KRR1, KRT18, L2HGDH, LACTB, LAMA3, LANCL1, LARP1, LARP4, LAS1L, LBR, LGALS1, LGALS3BP, LIMA1, LLPH, LMNA, LMNB1, LOXL4, LRPPRC, LRRC59, LTV1, LUC7L, LUC7L2, LUC7L3, LYAR, MACROH2A1, MAGEA4, MAGEB2, MAGED2, MAK16, MAP7D1, MAP7D3, MATR3, MCM3, MCM4, MCM5, MCM7, MDK, MFAP1, MGST3, MISP, MKI67, MLF2, MPHOSPH10, MPND, MRPL11, MRPL4, MRPS12, MRPS14, MRPS22, MRPS23, MRPS28, MRPS35, MRPS5, MRPS7, MRPS9, MRTO4, MSH2, MTCH1, MTCH2, MTHFD1, MTHFD2, MTREX, MYBBP1A, MYH10, MYH14, MYH9, MYL6, MYO18A, MYO1A, MYO1B, MYO1C, MYO1D, MYO6, NAGK, NAP1L1, NAT10, NDUFA10, NDUFA9, NDUFS3, NEB, NES, NF2, NHP2, NIFK, NIP7, NIPSNAP1, NIPSNAP2, NLRP3, NOC2L, NOC3L, NOC4L, NOL10, NOL6, NOLC1, NONO, NOP14, NOP16, NOP2, NOP53, NOP56, NOP58, NPM1, NPM3, NSF, NSUN2, NSUN4, NUCLEOLIN, NUDT21, NUMA1, NUMB, NUP93, OXSR1, PARD3, PARP1, PBRM1, PCBP1, PCBP2, PCMT1, PCMTD1, PCNA, PDCD11, PDIA6, PELP1, PES1, PFKL, PFKM, PGAM5, PHB2, PHC2, PHGDH, PKM, PKP2, PLBD2, PLCD3, PLEC, PLRG1, PNN, POLDIP2, POLDIP3, PPIA, PPIB, PPP1CA, PPP1CB, PPP1CC, PPP1R9A, PRDX1, PRDX3, PRKAG3, PRKDC, PRKRA, PRMT1, PRP4K, PRPF19, PRPF3, PRPF4, PRPF40A, PRPF6, PRPF8, PRR11, PSIP1, PTBP1, PTGR3, PTPMT1, PUF60, PUM3, PWP2, PYCR1, PYGB, PYGL, RAB18, RAB3B, RAB3D, RACK1, RALY, RAN, RBBP4, RBM14, RBM15, RBM19, RBM25, RBM28, RBM39, RCL1, RCN2, RECQL, RFC1, RFC2, RFC3, RFC4, RFC5, RIOX1, RNF2, RNF213, RNMT, RNPS1, RP1, RP9, RPF2, RPL10, RPL10A, RPL11, RPL12, RPL13, RPL14, RPL15, RPL18, RPL18A, RPL19, RPL21, RPL22, RPL22L1, RPL23, RPL23A, RPL24, RPL27, RPL27A, RPL28, RPL29, RPL3, RPL30, RPL31, RPL32, RPL34, RPL35, RPL35A, RPL36, RPL37A, RPL38, RPL4, RPL5, RPL6, RPL7, RPL7A, RPL7L1, RPL8, RPL9, RPLP1, RPLP2, RPN1, RPN2, RPP30, RPS11, RPS12, RPS13, RPS14, RPS15, RPS15A, RPS16, RPS17, RPS18, RPS19, RPS19BP1, RPS2, RPS20, RPS23, RPS24, RPS25, RPS27, RPS27L, RPS28, RPS29, RPS3, RPS3A, RPS4X, RPS5, RPS6, RPS7, RPS8, RPS9, RPSA, RRP1, RRP12, RRP15, RRP1B, RRP9, RRS1, RSL1D1, RTCB, RTRAF, RTTN, RUNX1, RUVBL1, RUVBL2, S100A10, SART1, SCD, SDF2L1, SDHA, SDHB, SEC23A, SEC23B, SEC24C, SEC61B, SEH1L, SERBP1, SERPINH1, SF1, SF3B1, SF3B2, SF3B3, SF3B4, SFPQ, SFXN1, SFXN3, SFXN4, SGPL1, SKP1, SLC16A1, SLC25A1, SLC25A10, SLC25A11, SLC25A12, SLC25A13, SLC25A15, SLC25A19, SLC25A3, SLC25A32, SLC25A4, SLC25A5, SLC25A6, SLC2A1, SLC3A2, SLC7A5, SLTM, SMARCA1, SMARCA4, SMARCA5, SMARCD2, SMU1, SNRNP200, SNRNP40, SNRPA1, SNRPB2, SNRPD1, SNRPD2, SNRPD3, SNRPE, SNRPF, SNU13, SNW1, SON, SPATS2L, SPTAN1, SPTBN1, SPTLC1, SREK1, SRP14, SRRM1, SRRM2, SRSF1, SRSF10, SRSF11, SRSF2, SRSF3, SRSF5, SRSF6, SRSF7, SRSF9, SSR4, SSRP1, STAU1, STK39, STT3A, SUPT16H, SYNCRIP, TAF15, TBC1D10B, TBL3, TCF20, TCP1, TECR, TEX10, TFAM, THRAP3, TIMM50, TINAGL1, TJP1, TLR6, TMA16, TMEM33, TMOD3, TOMM22, TOMM40, TOP1, TOP2A, TOP2B, TPM3, TPP1, TRA2A, TRA2B, TRIM28, TRMT10C, TRMT112, TRMT1L, TSLIG3A, TSLIG3B, TSPYL5, TUBA3E, TUBB, TUBB2B, TUBB3, TUBB4A, TUBB4B, TUBB6, TUFM, U2AF2, U2SURP, UBTF, UHRF1, UPF1, UQCR10, UQCRC1, UQCRC2, URB2, UTP14A, UTP15, UTP18, UTP23, UTP3, VDAC1, VDAC2, VDAC3, VIM, WDR12, WDR18, WDR3, WDR36, WDR43, WDR55, WDR75, WDTC1, XRN2, YBX1, ZNF185, ZNF638
